Paper: PMC4918951
Source: Rummagene, which extracts columns of genes from supplementary tables. Genes are given as human symbols even where the study used another organism, and not in the table's order.

Column: ganc-07-136-s002.xlsx-Co-relation_with_GNG4-Unnamed_1
Caption: that several GPCRs have significant negative correlation with GNG4 transcript levels (Figure 3A and **Supplementary Table ST1**)
Genes (318): ADGRF5, FZD8, GRM8, ADRB2, NPY2R, CMKLR1, F2RL2, FZD1, GPBAR1, CXCR3, CHRM5, FZD3, GPR176, NPY5R, LHCGR, DRD5, GPR55, VIPR1, OPN3, GRM5, OPRM1, ADGRL4, ADRA1A, GPR119, GLP1R, HTR2B, GPR52, CCR6, MRGPRX4, TAAR6, ADGRL1, GPR31, GPR50, FZD6, GPR34, GPR143, NPFFR2, NTSR1, GPR68, LGR5, CNR2, ADGRA1, GPR12, ADRA1B, GPR37, AGTR1, GPR25, ADORA3, HTR1B, TACR2, GPR3, ADRB1, GPR75, GPR162, EDNRA, P2RY10, CCKAR, CCR1, GPR85, GPR173, MLNR, MTNR1B, ADGRA3, GPR65, LTB4R2, PTAFR, ADGRB3, ADGRA2, TRHR, TACR1, NMUR1, OPRD1, GABBR2, GLP2R, GPR82, CHRM1, GHRHR, RXFP1, XCR1, P2RY12, GPR160, P2RY2, GPR20, ADGRG2, GPR158, SCTR, SSTR1, GPRC5A, CHRM3, CALCRL, HRH1, CNR1, FZD10, ADGRF3, GPR157, SMO, FZD2, OXGR1, TAAR5, CHRM2, GPR146, GALR2, MCHR2, SSTR2, TBXA2R, GPR22, KISS1R, GPR137, MC1R, NPBWR1, CELSR1, GPR27, DRD3, CYSLTR1, F2R, GHSR, GPRC5C, MAS1, ADRA2A, F2RL1, TSHR, HTR1F, ADGRD2, SSTR5, ADRA2B, FZD5, GALR1, GPR84, OXER1, EDNRB, HRH2, AGTR2, CCR4, NPFFR1, MRGPRX2, ADGRF1, DRD4, P2RY4, HTR2C, GPR21, PROKR1, GPR4, TAS1R3, AVPR2, CELSR2, GPR63, FFAR1, GPRC6A, FZD4, ADGRV1, HTR7, MCHR1, GPR37L1, OPN4, ADGRE3, CHRM4, MTNR1A, GPR152, GRM7, TAAR9, ADRA2C, CCR7, GRM3, CELSR3, CXCR4, GPR171, C3AR1, NMUR2, MRGPRX1, HTR6, PRLHR, PTH2R, GPR83, VIPR2, FSHR, ADGRG5, PTGER1, MRGPRD, TAAR2, ADGRB1, GPR161, UTS2R, ADORA2A, MRGPRX3, CRHR1, OXTR, HTR1A, HRH4, AVPR1A, GPR26, FZD7, NPSR1, TAAR8, BDKRB2, LGR4, MC3R, HCRTR1, MRGPRF, SSTR4, GPR42, AVPR1B, CALCR, CRHR2, ADRA1D, GPR6, FZD9, P2RY14, CCR5, CCKBR, GNRHR, GPR174, NMBR, MC4R, CCR3, HTR5A, GPR148, TACR3, PROKR2, CX3CR1, GABBR1, GPR135, GPR88, GALR3, GPR78, OR51E1, GPR17, GRPR, ADGRB2, CASR, GPR62, MAS1L, ADGRE1, CYSLTR2, MC5R, CMKLR2, ADGRG6, ACKR3, NTSR2, DRD1, ADORA2B, GPRC5D, SSTR3, GPR19, GPR150, LGR6, ADCYAP1R1, GPR151, HTR1E, OPN5, NPY1R, CCR10, P2RY1, ADGRG7, HTR1D, PTGDR, GPR39, RXFP2, GPR139, GPR101, GRM6, BRS3, GIPR, BDKRB1, GRM1, ADRB3, PTGER2, GPR132, GRM2, F2RL3, PTGIR, HRH3, GPR15, TAS1R1, GPR141, NPBWR2, C5AR1, CCR2, GPRC5B, GPR156, GPR61, GPR45, ADGRL2, GPR153, GRM4, MC2R, TAAR1, GPR142, MRGPRE, PTGER4, PTGER3, GPR18, CCR8, OPRK1, LTB4R, ADGRG3, ADGRL3, SUCNR1, RXFP4, DRD2, GPR32, OPRL1, RXFP3, GPR35, GPR87, FPR1, HTR2A, ADGRG1, P2RY6, CXCR6, PTGFR, ADGRF4, HTR4, P2RY13, ADORA1, ADGRG4, FFAR2, GPR107, GPR149
